Paper: PMC10282677
Source: Rummagene, which extracts columns of genes from supplementary tables. Genes are given as human symbols even where the study used another organism, and not in the table's order.

Column: hbsn-12-03-302-supplementary.pdf-0-Unnamed_0
Genes (41): ABRAXAS1, AMER1, E2F3, EED, EGFL7, EGFR, EIF1AX, EP300, EPCAM, EPHA3, EPHA5, EPHB1, ERBB2, ERBB3, ERBB4, ERCC2, ERCC3, ERCC4, ERCC5, ERG, ESR1, ETV1, ETV6, EZH2, FANCA, FANCC, FAT1, FBXW7, FGF19, FGF3, FGF4, FGFR1, FGFR2, FGFR3, FGFR4, FH, FLCN, FLT1, FLT3, FLT4, TENT5C

Column: hbsn-12-03-302-supplementary.pdf-0-Unnamed_1
Genes (41): FOXA1, FOXL2, FOXP1, FUBP1, GATA1, GATA2, GATA3, GNA11, GNAQ, GNAS, GREM1, GRIN2A, GSK3B, H1-2, H2BC5, H3-5, H3C2, HGF, HNF1A, HRAS, ICOSLG, IDH1, IDH2, IFNGR1, IGF1, IGF1R, IGF2, IKBKE, IKZF1, IL10, IL7R, INPP4A, INPP4B, INSR, IRF4, IRS1, IRS2, JAK1, JAK2, JAK3, JUN

Column: hbsn-12-03-302-supplementary.pdf-0-Unnamed_2
Genes (40): KDM5A, KDM5C, KDM6A, KDR, KEAP1, KIT, KLF4, KMT2A, KMT2C, KRAS, LATS1, LATS2, LMO1, MAP2K1, MAP2K2, MAP2K4, MAP3K1, MAP3K13, MAPK1, MAX, MCL1, MDC1, MDM2, MDM4, MED12, MEF2B, MEN1, MET, MITF, MLH1, MPL, MRE11, MSH2, MSH6, MTOR, MUTYH, MYC, MYCL, MYCN, MYD88

Column: hbsn-12-03-302-supplementary.pdf-0-Unnamed_3
Genes (41): MYOD1, NBN, NCOR1, NF1, NF2, NFE2L2, NKX2-1, NKX3-1, NOTCH1, NOTCH2, NOTCH3, NOTCH4, NPM1, NRAS, NSD1, NTRK1, NTRK2, NTRK3, PAK1, PAK5, PALB2, PARP1, PAX5, PBRM1, PDCD1, PDGFRA, PDGFRB, PDPK1, PHOX2B, PIK3C2G, PIK3C3, PIK3CA, PIK3CB, PIK3CD, PIK3CG, PIK3R1, PIK3R2, PIK3R3, PIM1, PLK2, PRKN

Column: hbsn-12-03-302-supplementary.pdf-0-Unnamed_4
Genes (41): COP1, PMAIP1, PMS1, PMS2, PNRC1, POLE, PPP2R1A, PRDM1, PRKAR1A, PTCH1, PTEN, PTPN11, PTPRD, PTPRS, PTPRT, RAC1, RAD50, RAD51, RAD51B, RAD51C, RAD51D, RAD52, RAD54L, RAF1, RARA, RASA1, RB1, RBM10, RECQL4, REL, RET, RHOA, RICTOR, RIT1, RNF43, ROS1, RPS6KA4, RPS6KB2, RPTOR, RUNX1, RYBP

Column: hbsn-12-03-302-supplementary.pdf-0-Unnamed_5
Genes (41): SDHA, SDHAF2, SDHB, SDHC, SDHD, SETD2, SF3B1, SH2D1A, SHQ1, SMAD2, SMAD3, SMAD4, SMARCA4, SMARCB1, SMARCD1, SMO, SOCS1, SOX17, SOX2, SOX9, SPEN, SPOP, SRC, STAG2, STK11, STK40, SUFU, SUZ12, SYK, TBX3, TERT, TET1, TET2, TGFBR1, TGFBR2, TMEM127, TMPRSS2, TNFAIP3, TNFRSF14, TOP1, TP53

Column: hbsn-12-03-302-supplementary.pdf-0-Unnamed_6
Genes (13): TP63, TRAF7, TSC1, TSC2, TSHR, U2AF1, VHL, VTCN1, WT1, XIAP, XPO1, YAP1, YES1

Column: hbsn-12-03-302.pdf-3-NOTCH1
Genes (25): ARID1A, ATRX, AXIN2, BRD4, CIC, DNMT1, DNMT3A, DOT1L, FANCA, FGFR3, FLT4, GNAS, HNF1A, IRS2, KMT2A, KMT2D, MEF2B, MEN1, NCOR1, NOTCH3, PIK3CD, POLE, PTPRS, SMO, TSC2

Column: hbsn-12-03-302.pdf-4-NOTCH1
Genes (53): AKT2, ARID1A, ASXL2, ATRX, AXIN1, AXIN2, AXL, BBC3, BRD4, CARD11, CIC, COP1, CREBBP, DNMT1, DNMT3A, DOT1L, ERBB2, ERCC2, FGFR3, FLCN, FLT4, GNAS, HNF1A, IRS1, IRS2, KDM5C, KLF4, KMT2A, KMT2D, LATS2, MEF2B, NCOR1, NOTCH3, PBRM1, PIK3CD, POLE, PTPRS, RAD52, RBM10, RECQL4, RICTOR, SF3B1, SMAD4, SMARCA4, SMO, SOX17, SPEN, SRC, TERT, TGFBR2, TP53, TSC2, WT1

Column: hbsn-12-03-302.pdf-6-SMO
Genes (39): ABL1, ALK, AMER1, ARID1B, AURKB, AXIN1, CD276, CDKN2A, COP1, CUL3, EIF1AX, ERCC2, ESR1, FGFR4, FLCN, GNA11, INSR, IRS1, JAK1, KEAP1, KMT2A, KMT2C, MAP2K4, MEN1, MRE11, MUTYH, PAX5, PDGFRB, PIK3CA, PTPRT, RNF43, SMARCA4, SOX17, SPEN, STAG2, TERT, TGFBR2, TRAF7, WT1
